Paper: PMC12241209
Source: Rummagene, which extracts columns of genes from supplementary tables. Genes are given as human symbols even where the study used another organism, and not in the table's order.

Column: 10142_2025_Article_1658.nxml-Table_2-GENE; 10142_2025_Article_1658.nxml-Table_2-ENSEMBL_ID
Genes (23): ACTB ACTG1 AGR2 B2M CITED4 COX6A1 CUX1 DDX41 EEF1A2 FLNA FTH1 IFI6 ITPK1 KRT18 KRT8 MT2A MYL12B NRAS PDIA6 RACK1 SEPHS2 TPT1 XBP1

Column: 10142_2025_Article_1658.nxml-Table_3-ENSEMBLE_ID; 10142_2025_Article_1658.nxml-Table_3-GENE
Genes (19): AMIGO2 ATP6V1B1 BRINP2 C9orf152 CA8 CDC42EP5 CREB3L1 DNAAF1 IFI27 IL17RB PLAT PRSS23 SERPINF1 SGK1 SGK3 SYBU TPBG UGT2B15 VEPH1

Column: 10142_2025_Article_1658.nxml-Table_4-ENSEMBLE_ID; 10142_2025_Article_1658.nxml-Table_4-GENE
Genes (19): CAMK1D CLEC3A DBN1 DFFA ENO1 EPB41L5 EPHB2 FAM53B FSD1 G6PD MATN2 NCS1 NXPE3 SCNN1A TIMP2 TKT TTC7B TYRO3 VAT1L

Column: 10142_2025_Article_1658.nxml-Table_5-ENSEMBL_ID
Genes (18): AMIGO2 ANKRD6 C6orf62 CADPS2 COL14A1 DDX60 FZD7 HOXB6 ILRUN ITGA8 JPH2 LMX1B MNX1 NCMAP PARP9 PYGL SLC6A12 UBTD2

Column: 10142_2025_Article_1658.nxml-Table_5-GENE
Genes (19): AMIGO2 ANKRD6 C6orf62 CADPS2 COL14A1 CYP2B6 DDX60 FZD7 HOXB6 ILRUN ITGA8 JPH2 LMX1B MNX1 NCMAP PARP9 PYGL SLC6A12 UBTD2

Column: 10142_2025_Article_1658.nxml-Table_6-ENSEMBL_ID; 10142_2025_Article_1658.nxml-Table_6-GENE
Genes (17): AFAP1L2 ATP6V1C2 BNIPL C9orf152 CD24 COL6A2 DLK1 GYG2 KRT1 KRT16 NPY1R P2RX2 PIP PPFIBP2 S100A14 S100A16 SDR42E1

Column: 10142_2025_Article_1658.nxml-Table_9-Different_total_number_ofm6A-modifications_up_or_down_in_LCC9_vs_MCF-7_LCC9-specific_modifications
Genes (50): ACTB ACTG1 AGR2 ANXA2 APPBP2 ATG5 ATP5MG B2M BRK1 BTF3 CFL1 CITED4 COX6A1 COX6C CUX1 DAZAP2 DBI EEF1A1 EEF1A2 EEF2 ESD FXYD3 HLA-C IFI6 ITPK1 KRT18 KRT8 KRTCAP3 LYSET MT2A MTX1 MYL12B NDUFA2 NRAS NRBP1 P4HB PRELID3B PRSS23 RACK1 RHOB ROMO1 SEC61G TMSB10 TMSB4X TPT1 UFC1 UQCRH UQCRHL XBP1 ZFAND6

Column: 10142_2025_1658_MOESM1_ESM.xlsx-ALL-Table_S12_Curated_list_of_key_publications_on_ET-resistance_genes_Publications_are_identified_using_PubMed_IDs_PMIDs
Genes (1978): ABCA10 ABCA12 ABCA4 ABCB9 ABCC2 ABCC3 ABCC8 ABCC9 ABCG1 ABTB1 ABTB3 ACAA2 ACACA ACAP1 ACBD3 ACCS ACER3 ACLY ACOT8 ACP6 ACSM3 ACSS1 ACTA1 ACTB ACTG1 ACTL6B ACTR6 ACVR1B ADA ADAM17 ADAM19 ADAM2 ADAMTS1 ADAMTS13 ADAMTS18 ADAMTS19 ADAMTS6 ADAMTS9 ADAMTSL5 ADCY1 ADCY3 ADCY5 ADCY6 ADCY7 ADD3 ADGRB1 ADGRV1 ADHFE1 ADIPOR2 ADIRF ADORA2B ADPRH ADRA2A ADRA2C AFDN AFF2 AFF3 AGBL2 AGMAT AGPS AGR2 AGR3 AGTR2 AHCTF1 AHR AHRR AJAP1 AK4 AK8 AKR1C1 AKR1C2 AKR1C3 AKT1 AKT2 AKTIP ALCAM ALDH1A1 ALDH1A3 ALDH1L2 ALDH3A1 ALDH3B1 ALDH3B2 ALDH4A1 ALDH5A1 ALDH6A1 ALDOA ALDOC ALKBH6 ALOX5 ALPK3 AMFR AMIGO2 AMOT AMOTL1 AMPD1 ANGPTL4 ANGPTL6 ANK1 ANKH ANKLE2 ANKRD24 ANKRD34A ANKRD52 ANKS1B ANLN ANP32E ANXA1 ANXA10 ANXA11 ANXA3 ANXA4 ANXA6 ANXA9 AP2B1 AP3D1 APAF1 APBA1 APBB1 APBB3 APC APH1A API5 APOBR APOD APOO AQP12A AQR AR ARAP3 AREG ARF3 ARFGEF1 ARGLU1 ARHGAP24 ARHGAP29 ARHGAP35 ARHGAP36 ARHGAP4 ARHGDIG ARID1A ARID1B ARID2 ARID4B ARID5A ARL4A ARL4D ARL6IP1 ARMC5 ARMC9 ARMCX1 ARMCX2 ARMCX6 ARNT2 ARPC1B ARRDC2 ARSB ARTN ARV1 ASH1L ASPH ASS1 ASTL ASTN2 ASXL1 ATAD2 ATAD5 ATF4 ATF7IP ATG16L2 ATG3 ATG4B ATL3 ATM ATOSB ATP13A4 ATP6V0A4 ATP6V1B1 ATP6V1C2 ATP8A1 ATP8B2 ATR ATRNL1 ATRX ATXN2L AVL9 AVPI1 AXIN1 AZI2 B2M B3GALT4 B3GAT3 B3GNT3 B4GALNT1 B4GALT7 BAG1 BAMBI BANF1 BAP1 BAZ2A BBC3 BCAM BCAS1 BCAS2 BCAS3 BCL2 BCL9 BCOR BDH2 BEX4 BHLHE40 BHLHE41 BID BIK BIN2 BIRC2 BIRC5 BIRC6 BIVM BLNK BMF BMI1 BMP1 BMP4 BMP5 BMPR2 BNIPL BOLL BOP1 BRAF BRCA1 BRCA2 BRD7 BRINP2 BRIP1 BRIX1 BRMS1 BST2 BTG1 BTG2 BTG3 BUB1B BUD31 C11orf96 C18orf54 C1S C1orf54 C2CD4D C2orf72 C3orf18 C3orf80 C6orf62 C8G C9orf152 C9orf40 CA11 CA3 CA5B CA8 CACNA1E CACNB3 CALB2 CALCOCO1 CALCR CALHM2 CALM1 CALM3 CAMK2B CAMK2N1 CAMTA2 CAPN10 CAPN9 CARD10 CARF CARM1 CARNS1 CARS1 CASP8 CAST CASZ1 CATSPERG CAV1 CAV2 CAVIN1 CBFB CBLB CBLL1 CBLN3 CBY2 CBY3 CCDC125 CCDC146 CCDC154 CCDC159 CCDC167 CCDC183 CCDC57 CCDC68 CCDC78 CCL2 CCL3 CCM2 CCNA1 CCND1 CCND3 CCNE1 CCNI CCNT2 CCNYL1 CCSAP CD109 CD14 CD22 CD24 CD27 CD33 CD34 CD36 CD59 CD82 CD99L2 CDC25A CDC42SE1 CDC6 CDCA5 CDCA7 CDH1 CDH18 CDH24 CDH5 CDK1 CDK14 CDK2 CDK2AP2 CDK6 CDKN1A CDKN1B CDKN1C CDKN2A CDKN2B CDKN2C CDKN3 CDNF CELF6 CENPN CENPV CEP128 CEP15 CEP95 CERS1 CFAP70 CFAP92 CFHR4 CGAS CGN CGNL1 CHAC2 CHCHD1 CHD2 CHD4 CHEK2 CHFR CHID1 CHRM1 CHRNA5 CHRNB1 CHST1 CIAO2A CIAPIN1 CIC CIITA CILK1 CILP2 CIMAP3 CIP2A CISH CITED2 CITED4 CKB CKS1B CKS2 CLCA2 CLDN4 CLEC19A CLEC2D CLHC1 CLIC3 CLK3 CLSPN CLSTN1 CMBL CMC2 CMIP CMTM7 CNFN CNN2 CNOT3 CNOT7 CNTLN COL12A1 COL16A1 COL21A1 COL28A1 COL2A1 COL3A1 COL4A5 COL8A1 COL9A2 COL9A3 COLEC10 COLEC12 COLGALT1 COLQ COMMD1 COMT COQ8B COTL1 COX6A1 COX7A2 CPAMD8 CPE CPQ CPS1 CPSF1 CPZ CRABP1 CREB3L4 CREBBP CREBRF CREG2 CRISP3 CRLF1 CRYBG1 CRYL1 CRYM CSPG5 CST6 CSTA CTCF CTNNA1 CTNNA3 CTNNB1 CTSB CTSD CTSF CTSS CTU2 CUX1 CXADR CXCL12 CXCL8 CXCR4 CXorf38 CYB561 CYB5A CYB5D1 CYBRD1 CYP24A1 CYP26A1 CYP26B1 CYP2A7 CYP2E1 CYP2J2 CYP4F11 CYREN CYRIA DAAM1 DAB2 DACH1 DAD1 DAP DCAF4L2 DCDC2 DCLK1 DCLRE1A DCST2 DCTD DCTN6 DCUN1D4 DDB2 DDR1 DDX17 DDX41 DDX5 DECR1 DEGS2 DENND3 DENND4C DEPTOR DGCR6 DHRS12 DHRS2 DHRS3 DHX58 DIO1 DIO2 DIRAS2 DIXDC1 DKK3 DLC1 DLG2 DLG4 DLG5 DLL1 DLX2 DMPK DNAAF1 DNAI4 DNAJC12 DNAJC14 DNAJC4 DNAJC6 DNASE1L2 DNMT1 DNMT3A DOC2A DOCK3 DOK4 DPF1 DPY19L2 DPYSL2 DPYSL5 DRC12 DRC3 DSC2 DSCAM DSG2 DSTN DTL DUS1L DUSP23 DUSP4 DUSP5 DUSP6 DYM DYNLRB2 DYNLT1 DYRK1B DYRK2 DYRK4 E2F1 E2F7 E2F8 EAF2 EBAG9 EBF4 ECHDC3 ECT2L EDN1 EDNRA EEF1A2 EEIG2 EFCAB11 EFL1 EFNA1 EFNB2 EFNB3 EGFR EGR1 EGR3 EI24 EIF4A2 EIF4B EIF4EBP1 EIF4ENIF1 EIF5AL1 ELAVL1 ELMO3 ELOA ELOVL2 EMID1 EML3 EML5 EMP1 EMX1 ENC1 ENO3 ENPP1 ENTPD2 ENTPD8 ENTREP1 EP300 EPAS1 EPB41L4A EPDR1 EPHA2 EPHA4 EPHA7 EPHB2 EPHB3 EPHB6 EPHX1 EPHX2 EPPK1 EPS15 EPS8L2 ERBB2 ERBB3 ERBB4 ERCC4 ERCC6L ERG28 ERI1 ERI3 ERMAP ERO1A ERP27 ERRFI1 ERV3-1 ESCO2 ESR1 ESRP1 ESRRG ETHE1 ETV5 EVA1B EXD3 EXO1 EXOC2 EXOC3L4 EXT2 EZH2 F2RL1 FAAH2 FABP6 FADS2 FAM110B FAM149A FAM161B FAM219B FAM227B FAM228B FAM86B2 FAM91A1 FANCA FANCB FANCD2 FAR1 FAR2 FAS FASN FAT1 FBP2 FBXO32 FBXW7 FCGR2B FCGR2C FCMR FDFT1 FEN1 FGB FGD5 FGF13 FGFR1 FGFR2 FGFR3 FGFR4 FGG FHIP2B FHIT FHL2 FHOD1 FHOD3 FILIP1L FIRRM FKBP2 FLG FLII FLNA FLT1 FLT3LG FLT4 FLVCR1 FMNL2 FMO5 FN1 FNBP1L FNDC3B FNTA FOCAD FOLR1 FOS FOXA1 FOXM1 FOXN1 FOXN2 FOXO1 FOXO3 FOXO4 FOXP1 FRAS1 FRAT1 FRMPD2 FRY FSTL5 FTH1 FTL FXYD4 FXYD6 FZD4 FZD7 FZD8 G3BP2 GABARAPL1 GABARAPL2 GABBR1 GABRP GAGE8 GAL GAL3ST1 GALE GALNT14 GALNT5 GALNT6 GANC GAREM2 GARNL3 GAS2L1 GAS6 GASK1B GATA3 GATA4 GBA1 GBP2 GBP3 GBX2 GDPD5 GFRA1 GFRA3 GHR GINS1 GINS2 GINS3 GJA1 GJB7 GLI3 GLRX GMPR GNAI1 GNAS GNB4 GPAA1 GPER1 GPI GPR107 GPR137 GPR157 GPR179 GPR32 GPR78 GPRIN2 GPS2 GPT2 GPX3 GRAMD2B GRB14 GREB1 GRHL2 GRIA2 GRIN1 GSTK1 GTF2E2 GTF2IRD2 GTF2IRD2B GYG2 H2AC11 H2AC13 H2AC17 H2AC6 H2AC8 H2AJ H2AX H2AZ1 H2BC21 H2BC4 H2BC8 H3C10 H3C2 H3C4 H3C6 H4C8 HADHA HAS3 HASPIN HAUS7 HBA1 HBA2 HBP1 HCFC1R1 HCK HDAC2 HDAC5 HECW2 HELLS HERC5 HERC6 HES6 HEY2 HGFAC HHAT HIF1A HLA-A HLA-DPB1 HLA-DRA HLA-DRB1 HLA-F HMG20A HMGCLL1 HMGCS2 HMGN3 HMMR HOMER3 HOXA1 HOXA13 HOXA4 HOXA5 HOXB3 HOXC11 HOXC4 HPDL HPGD HPS1 HPSE2 HRAS HRNR HS6ST2 HSD17B10 HSD17B11 HSD17B12 HSF4 HSPA12A HSPB1 HSPB8 HSPH1 HTRA1 IBSP ICAM3 ID1 ID2 ID3 ID4 IDE IFFO2 IFI27 IFI35 IFI44 IFI6 IFIT1 IFITM1 IFITM2 IFITM3 IFNGR1 IFT140 IFT27 IGF1R IGF2 IGF2R IGFALS IGFBP2 IGFBP4 IGFBP5 IGFBP6 IGSF5 IKBKB IL10RA IL11RA IL13RA1 IL15RA IL16 IL17D IL17RE IL1A IL1R1 IL1RAP IL22 IL2RG IL6 IL6ST ILF2 IMPDH1 ING1 ING3 ING4 INHBB INO80C INPP5J INS-IGF2 INTS1 IPO11 IQCN IQUB IRAK4 IRF1 IRF2 IRF2BP2 IRF3 IRF9 IRS1 IRS4 IRX3 ISG15 ISG20 ISL2 ITCH ITGA5 ITGAE ITGB3BP ITPK1 ITPR1 ITPRID1 ITPRIP IVL JAG1 JAG2 JAK2 JAKMIP2 JPH2 JRK JUN JUNB JUP KALRN KANK1 KAT5 KAT7 KATNAL2 KATNIP KBTBD8 KCNE4 KCNG3 KCNH2 KCNJ11 KCNJ13 KCNJ8 KCNK5 KCNN3 KCTD12 KCTD3 KDM3A KDM6A KHDRBS3 KIF13A KIT KITLG KLF12 KLF13 KLF7 KLF8 KLHDC1 KLHDC8B KLHL24 KLHL4 KLK10 KLK12 KLK13 KMT2A KMT2C KMT2D KNDC1 KNL1 KPNA6 KRAS KRT13 KRT18 KRT8 LAMA1 LAMA5 LAMB1 LAMB3 LAMTOR5 LANCL1 LARS2 LBR LDHA LDLR LEPR LEPROTL1 LGALS1 LGALS3BP LGI1 LHX1 LHX9 LIFR LIN52 LIPF LONRF3 LOXL2 LOXL3 LRFN5 LRIG2 LRP1B LRP2 LRP5 LRP6 LRP8 LRRC37A3 LRRC4 LRRC56 LRRC66 LXN LY6G6C LYAR LYPD1 LYPD6B LYPLA1 LYRM9 MAD1L1 MAD2L1 MAFB MAGED2 MAML2 MAMLD1 MANBA MAOA MAP2 MAP2K2 MAP2K4 MAP3K1 MAP3K13 MAP3K5 MAP6 MAP7D2 MAPK10 MAPK15 MAPK3 MAPK8 MARVELD2 MAZ MB MBD6 MBOAT7 MBP MCCC1 MCEE MCM10 MCM2 MCM3 MCM4 MCM6 MCM7 MCM8 MCUB MDGA1 MDGA2 MDK MDM2 ME1 MED1 MED23 MED29 MEF2A MEF2C MEGF9 MEN1 MET METTL25 METTL27 MFAP4 MFSD1 MGP MID1 MINAR1 MITF MLF1 MLH1 MLKL MLXIP MMAB MMD MMEL1 MMP13 MMP16 MMP28 MMS19 MMS22L MNS1 MOCOS MORN3 MPDU1 MPHOSPH10 MPIG6B MRPL18 MRPL27 MRPL55 MRPS14 MRPS17 MSH2 MSH6 MSRB1 MST1 MST1R MSX1 MSX2 MT1F MT2A MTA2 MTFP1 MTHFD1 MTHFD2 MTM1 MUC1 MUC20 MVK MVP MX1 MYB MYBBP1A MYBL2 MYC MYEOV MYH10 MYL12A MYL12B MYLK4 MYO15B MYO16 MYO1F MYO1H MYO6 MYOF MYOZ1 MYRIP N4BP2L1 N4BP3 NAA38 NAA50 NAALADL2 NADK NAMPT NARF NAT10 NAV2 NBL1 NCALD NCAM2 NCAPD3 NCMAP NCOA1 NCOA2 NCOA3 NCOA4 NCOA6 NCOA7 NCOR1 NCOR2 NCR3LG1 NDC1 NDST4 NDUFAF8 NDUFB2 NDUFC2 NDUFS4 NECTIN3 NEDD1 NEK2 NELL1 NELL2 NENF NEO1 NES NEURL1 NEURL4 NF1 NF2 NFATC2 NFATC4 NFE2L2 NFKB1 NFKB2 NFXL1 NFYA NHERF2 NKD1 NKPD1 NMB NME1 NME2 NMI NMNAT2 NMT1 NMU NNAT NOL8 NOL9 NOS2 NOTCH1 NOTCH2 NOTCH2NLA NOTCH3 NOTCH4 NOX5 NOXA1 NPAS1 NPC2 NPHP4 NPM1 NPR3 NPY1R NQO1 NR2F1 NR2F2 NR2F6 NRAS NREP NRG3 NRIP1 NTRK2 NTRK3 NTSR1 NUP210 NUTF2 NXNL2 NYNRIN OAZ1 OBSCN OCEL1 ODC1 OGT OLFML3 ONECUT2 OR2D2 OR6A2 ORC1 ORC3 ORMDL3 OSBPL1A OSBPL7 OSMR OSR2 OST4 OTULINL P2RX2 P2RY2 P2RY6 P4HA2 P4HTM PABPC4L PACSIN3 PADI1 PADI2 PAK1 PALB2 PALD1 PALMD PANX2 PAQR4 PAQR6 PARP3 PARP4 PARP8 PAX2 PBRM1 PBX1 PBXIP1 PCDH10 PCDH19 PCDH9 PCDHA6 PCDHB15 PCDHB3 PCDHB7 PCDHGB7 PCGF1 PCOLCE2 PCP2 PCP4 PCSK4 PDAP1 PDCD11 PDCD4 PDE1A PDE4D PDE8A PDGFA PDGFRA PDIA6 PDK1 PDZD11 PDZK1 PEG10 PELP1 PET100 PEX11B PFKFB3 PFKFB4 PFKP PFN1 PFN2 PGM1 PGM5 PGR PHB2 PHF5A PHF6 PHGDH PHKA1 PHLPP2 PIEZO1 PIGY PIK3AP1 PIK3C3 PIK3CA PIK3IP1 PIK3R1 PIN1 PITPNM1 PITX1 PIWIL4 PKHD1L1 PKIA PKIB PKIG PKM PLA1A PLA2G4C PLA2G4D PLA2G6 PLAC1 PLAC8 PLAGL1 PLCE1 PLCH1 PLCH2 PLCXD3 PLEKHA1 PLEKHA6 PLEKHB1 PLEKHG4B PLEKHS1 PLGRKT PLIN5 PLLP PLOD2 PLOD3 PLXDC2 PLXNC1 PLXND1 PMEL PMP22 PMS2 PNKD PNMT PNPLA7 PNRC1 POC5 POLA1 POLA2 POLD1 POLD3 POLE3 POLG2 POLQ POLR1A POLR1E POLR1G POLR3GL POLR3K POMT2 POU2F3 PPARG PPARGC1A PPARGC1B PPFIA1 PPIA PPIL3 PPIP5K2 PPL PPM1A PPM1H PPM1J PPM1K PPM1L PPM1M PPM1N PPP1R3G PPP2R2A PPP4R1 PPT2 PRADC1 PRCP PRDM1 PRDM2 PRDX5 PREX2 PRICKLE2 PRICKLE4 PRIMA1 PRKAA2 PRKACA PRKACB PRKAR1A PRKAR2A PRKAR2B PRKCA PRKCD PRKD1 PRKDC PRKG1 PRKRIP1 PRLR PRMT1 PROCR PRODH PROM2 PROS1 PRR15L PRRT2 PSAT1 PSCA PSD4 PSEN1 PSMB7 PSPC1 PTCRA PTEN PTGER2 PTGER3 PTGES PTGES3 PTGFR PTK6 PTMA PTP4A1 PTP4A2 PTPN21 PTPN22 PTPN3 PTPRD PTPRK PTPRN2 PTPRT PYGL PYGO1 PYROXD2 QKI RAB13 RAB1A RAB31 RAB39B RAB42 RACK1 RAD50 RAD51 RAD54L RAI14 RALGPS2 RAMP1 RAMP3 RASD1 RASL10B RB1 RBBP4 RBBP8 RBM14 RBM24 RBM39 RBM5 RBM8A RBMX RBP1 RC3H1 RCOR1 RCOR2 RDX RECQL4 REEP6 RELT REPS2 RERG RET RFC1 RFC3 RFC5 RFLNB RGMA RGS16 RGS9 RHBG RHCG RHOA RHOBTB3 RIBC1 RIGI RIMBP2 RIMS4 RIOK3 RIPK4 RIPOR2 RLN1 RLN2 RNASE4 RNF123 RNF181 RNF185 RNF213 RNF224 RNF43 RO60 ROBO1 ROM1 RORC RPA3 RPGR RPL10A RPL19 RPL26 RPL29 RPL31 RPL39L RPL7A RPS15 RPS15A RPS18 RPS20 RPS29 RPS6KA5 RPS9 RRAGB RRP12 RSBN1 RSPH1 RTN4RL1 RUNX1 RWDD2A RXRA S100A10 S100A11 S100A13 S100A14 S100A16 S100A4 S100A6 S100A8 S100P S1PR3 SACK1B SACK1E SASS6 SAT1 SAT2 SATB1 SCARB1 SCGB2A2 SCNN1G SCO1 SCRIB SCRN2 SDC2 SDHAF2 SDR42E1 SEC14L2 SEC14L5 SEC61A2 SELENBP1 SELENON SELENOP SELL SEMA3C SEMA3D SEMA3F SEMA5A SEMA5B SEMA6D SEPHS2 SEPTIN9 SERPINA1 SERPINA3 SERPINA5 SERPINE2 SESN1 SETBP1 SETD2 SF3A1 SF3B1 SF3B2 SFTPD SFXN2 SGCG SGK1 SGK3 SGPP1 SGSM1 SGSM2 SH2B2 SH3BP1 SH3BP5L SH3D19 SH3GLB2 SH3RF1 SH3TC2 SHC2 SHCBP1 SHH SHROOM1 SIK1 SIK3 SIRPA SIRT3 SIVA1 SKA1 SKIL SKP2 SLC11A1 SLC11A2 SLC12A4 SLC12A8 SLC13A1 SLC13A3 SLC16A1 SLC16A10 SLC19A1 SLC1A2 SLC22A15 SLC24A3 SLC25A14 SLC25A19 SLC25A23 SLC27A6 SLC28A1 SLC29A1 SLC29A2 SLC2A10 SLC2A12 SLC30A9 SLC32A1 SLC34A3 SLC35F5 SLC36A4 SLC39A10 SLC39A6 SLC39A8 SLC41A1 SLC44A5 SLC4A10 SLC4A8 SLC5A3 SLC5A5 SLC61A1 SLC6A14 SLC6A6 SLC6A8 SLC7A11 SLC7A5 SLC7A8 SLC8A1 SLC9A1 SLC9A3 SLCO4A1 SLCO4C1 SLIT1 SLIT2 SLITRK1 SLTM SLURP1 SMAD3 SMAD4 SMARCA4 SMARCD1 SMC4 SMIM14 SMIM29 SMIM5 SMOX SMPD3 SMURF2 SNAPIN SNCG SND1 SNED1 SNRNP25 SNTA1 SNTB2 SNTN SNURF SNW1 SNX1 SNX13 SOCS2 SOCS3 SOCS6 SOCS7 SOD1 SORBS3 SOX13 SOX3 SOX6 SOX8 SOX9 SP1 SPAG17 SPC24 SPCS1 SPDEF SPEN SPG11 SPIN2B SPINK1 SPINK4 SPMIP5 SPOCK1 SPTBN4 SPTLC3 SRA1 SRGAP3 SRSF5 SSBP2 SSNA1 ST3GAL1 STAB1 STAG2 STARD10 STAT1 STK11 STK4 STON1 STRA6 STRIP1 SULT1A1 SUMO3 SUPT4H1 SUPT6H SVOPL SWT1 SYBU SYDE1 SYNDIG1 SYNE1 SYT15 SYVN1 TADA3 TAGLN TATDN1 TBC1D12 TBC1D20 TBC1D9 TBL1XR1 TBX3 TCAF1 TCF3 TCIRG1 TCN1 TCOF1 TCP11 TCTN3 TDG TDRD5 TECR TEK TENM3 TENT5B TERF2 TERT TET2 TEX14 TEX15 TEX44 TFEB TFF1 TFF3 TFPI2 TGDS TGFA TGFB1 TGFB1I1 TGFB2 TGFBI TGFBR2 TGFBR3 TGS1 TH THBS1 THBS3 THNSL2 THRSP THSD4 THSD7B TIMM10 TIMM10B TIMP2 TIMP4 TK1 TLCD4 TLE1 TLE2 TLE3 TM2D1 TM4SF1 TM7SF2 TMC4 TMCC3 TMED7 TMEM106C TMEM128 TMEM139 TMEM140 TMEM141 TMEM14A TMEM14B TMEM175 TMEM182 TMEM184A TMEM205 TMEM219 TMEM258 TMEM26 TMEM63C TMEM86A TMPO TMPRSS13 TMPRSS7 TMT1A TNF TNFAIP2 TNFAIP8 TNFRSF10A TNFRSF10B TNFRSF11B TNFRSF12A TNFRSF18 TNFRSF19 TNFRSF1A TNFRSF21 TNFRSF25 TNFSF10 TNFSF13 TNPO1 TNRC6A TNS3 TOB1 TOB2 TOPBP1 TP53 TPBG TPD52L2 TPK1 TPPP3 TPRKB TPT1 TRA TRAF1 TRAF4 TRAF5 TRG TRIB3 TRIM16 TRIM24 TRIM31 TRIM46 TRIM47 TRIP13 TRPC6 TSC22D2 TSKU TSPAN1 TSPAN12 TSPAN3 TSPAN31 TSPAN6 TSPAN8 TSPAN9 TSTD1 TTC21A TTC21B TTC9C TTF1 TTK TTLL3 TTLL9 TUBA4A TUBB TUBB4A TUBB6 TULP3 TUSC3 TWIST1 TXLNB TXNIP TXNRD1 TXNRD2 TYW3 UBA52 UBA7 UBASH3B UBE2L3 UBE2N UBE3A UBE4A UGCG UGT1A1 UGT2B15 UPK1A UPK2 UPK3BL1 UPP1 UQCRB USF2 USH2A USP1 USP12 USP19 USP47 USP9X UST VAMP8 VAV3 VCF1 VEGFA VEGFC VEPH1 VGLL1 VIM VIPR2 VMA12 VPS16 VRK3 VSIG2 WASHC2C WDR45 WDR74 WDR75 WDR76 WDR93 WNT11 WNT4 WNT5A WNT6 WWTR1 XBP1 XG XPA XRCC1 XRCC2 XRN1 YAP1 YIPF4 YPEL1 YPEL2 YPEL3 ZBTB2 ZBTB7B ZCCHC10 ZCCHC24 ZDHHC11 ZDHHC12 ZFP36L1 ZG16B ZIC5 ZMAT1 ZMYM3 ZMYM4 ZMYND10 ZMYND12 ZNF133 ZNF14 ZNF143 ZNF175 ZNF212 ZNF217 ZNF28 ZNF331 ZNF33A ZNF345 ZNF354A ZNF362 ZNF396 ZNF423 ZNF43 ZNF462 ZNF488 ZNF596 ZNF607 ZNF652 ZNF688 ZNF695 ZNF732 ZNF804B ZNF90 ZNRD2 ZSCAN25

Column: 10142_2025_1658_MOESM1_ESM.xlsx-ALL-Unnamed_1
Genes (1975): ABCA10 ABCA12 ABCA4 ABCB9 ABCC2 ABCC3 ABCC8 ABCC9 ABCG1 ABTB1 ABTB3 ACAA2 ACACA ACAP1 ACBD3 ACCS ACER3 ACOT8 ACP6 ACSM3 ACSS1 ACTA1 ACTB ACTG1 ACTL6B ACTR6 ACVR1B ADA ADAM17 ADAM19 ADAM2 ADAMTS1 ADAMTS13 ADAMTS18 ADAMTS19 ADAMTS6 ADAMTS9 ADAMTSL5 ADCY1 ADCY3 ADCY5 ADCY6 ADCY7 ADD3 ADGRB1 ADGRV1 ADIPOR2 ADIRF ADORA2B ADPRH ADRA2A ADRA2C AFDN AFF2 AFF3 AGBL2 AGMAT AGPS AGR2 AGR3 AGTR2 AHCTF1 AHR AHRR AJAP1 AK4 AK8 AKR1C1 AKR1C2 AKR1C3 AKT1 AKT2 AKTIP ALCAM ALDH1A1 ALDH1A3 ALDH1L2 ALDH3A1 ALDH3B1 ALDH3B2 ALDH4A1 ALDH5A1 ALDH6A1 ALDOA ALDOC ALKBH6 ALOX5 ALPK3 AMFR AMIGO2 AMOT AMOTL1 AMPD1 ANGPTL4 ANGPTL6 ANK1 ANKH ANKLE2 ANKRD24 ANKRD34A ANKRD52 ANKS1B ANLN ANP32E ANXA1 ANXA10 ANXA11 ANXA3 ANXA4 ANXA6 ANXA9 AP2B1 AP3D1 APAF1 APBA1 APBB1 APBB3 APC APH1A API5 APOBR APOD APOO AQP12A AQR AR ARAP3 AREG ARF3 ARFGEF1 ARGLU1 ARHGAP24 ARHGAP29 ARHGAP35 ARHGAP36 ARHGAP4 ARHGDIG ARID1B ARID2 ARID4B ARID5A ARL4A ARL4D ARL6IP1 ARMC5 ARMC9 ARMCX1 ARMCX2 ARMCX6 ARNT2 ARPC1B ARRDC2 ARSB ARTN ARV1 ASH1L ASPH ASS1 ASTL ASTN2 ASXL1 ATAD2 ATAD5 ATF4 ATF7IP ATG16L2 ATG3 ATG4B ATL3 ATM ATOSB ATP13A4 ATP6V0A4 ATP6V1B1 ATP6V1C2 ATP8A1 ATP8B2 ATR ATRNL1 ATRX ATXN2L AVL9 AVPI1 AXIN1 AZI2 B2M B3GALT4 B3GAT3 B3GNT3 B4GALNT1 B4GALT7 BAG1 BAMBI BANF1 BAP1 BAZ2A BBC3 BCAM BCAS1 BCAS2 BCAS3 BCL2 BCL9 BCOR BDH2 BEX4 BHLHE40 BHLHE41 BID BIK BIN2 BIRC2 BIRC5 BIRC6 BIVM BLNK BMF BMI1 BMP1 BMP4 BMP5 BMPR2 BNIPL BOLL BOP1 BRAF BRCA1 BRCA2 BRD7 BRINP2 BRIX1 BRMS1 BST2 BTG1 BTG2 BTG3 BUB1B BUD31 C11orf96 C18orf54 C1S C1orf54 C2CD4D C2orf72 C3orf18 C3orf80 C6orf62 C8G C9orf152 C9orf40 CA11 CA3 CA5B CA8 CACNA1E CACNB3 CALB2 CALCOCO1 CALCR CALHM2 CALM2 CALM3 CAMK2B CAMK2N1 CAMTA2 CAPN10 CAPN9 CARD10 CARF CARM1 CARNS1 CARS1 CASP8 CAST CASZ1 CATSPERG CAV1 CAV2 CAVIN1 CBFB CBLB CBLL1 CBLN3 CBY2 CBY3 CCDC125 CCDC146 CCDC154 CCDC159 CCDC167 CCDC183 CCDC57 CCDC68 CCDC78 CCL2 CCL3 CCM2 CCN3 CCNA1 CCND1 CCND3 CCNE1 CCNI CCNT2 CCNYL1 CCSAP CD109 CD14 CD22 CD24 CD27 CD33 CD34 CD36 CD59 CD82 CD99L2 CDC25A CDC42SE1 CDC6 CDCA5 CDCA7 CDH1 CDH18 CDH24 CDH5 CDK1 CDK14 CDK2 CDK2AP2 CDK6 CDKN1A CDKN1B CDKN1C CDKN2A CDKN2B CDKN2C CDKN3 CDNF CELF6 CENPN CENPV CEP128 CEP15 CEP95 CERS1 CFAP70 CFAP92 CFHR4 CGAS CGN CGNL1 CHAC2 CHCHD1 CHD2 CHD4 CHEK2 CHFR CHID1 CHRM1 CHRNA5 CHRNB1 CHST1 CIAO2A CIAPIN1 CIC CIITA CILK1 CILP2 CIMAP3 CIP2A CISH CITED2 CITED4 CKB CKS1B CKS2 CLCA2 CLDN4 CLEC19A CLEC2D CLHC1 CLIC3 CLK3 CLSPN CLSTN1 CMBL CMC2 CMC4 CMIP CMTM7 CNFN CNN2 CNOT3 CNOT7 CNTLN COL12A1 COL16A1 COL21A1 COL28A1 COL2A1 COL3A1 COL4A5 COL8A1 COL9A2 COL9A3 COLEC10 COLEC12 COLGALT1 COLQ COMMD1 COMT COQ8B COTL1 COX6A1 COX7A2 CPAMD8 CPE CPQ CPS1 CPSF1 CPZ CRABP1 CREB3L4 CREBBP CREBRF CREG2 CRISP3 CRLF1 CRYBG1 CRYL1 CRYM CSPG5 CST6 CSTA CTCF CTNNA1 CTNNA3 CTNNB1 CTSB CTSD CTSF CTSS CTU2 CUX1 CXADR CXCL12 CXCL8 CXCR4 CXorf38 CYB561 CYB5A CYB5D1 CYBRD1 CYP24A1 CYP26A1 CYP26B1 CYP2A7 CYP2E1 CYP2J2 CYP4F11 CYRIA DAAM1 DAB2 DACH1 DAD1 DAP DCAF4L2 DCDC2 DCLK1 DCLRE1A DCST2 DCTD DCTN6 DCUN1D4 DDB2 DDR1 DDX17 DDX41 DDX5 DECR1 DEGS2 DENND3 DENND4C DEPTOR DGCR6 DHRS12 DHRS2 DHRS3 DHX58 DIO1 DIO2 DIRAS2 DIXDC1 DKK3 DLC1 DLG2 DLG4 DLG5 DLL1 DLX2 DMPK DNAAF1 DNAI4 DNAJC12 DNAJC14 DNAJC4 DNAJC6 DNASE1L2 DNMT1 DNMT3A DOC2A DOCK3 DOK4 DPF1 DPY19L2 DPYSL2 DPYSL5 DRC12 DRC3 DSC2 DSCAM DSG2 DSTN DTL DUS1L DUSP23 DUSP4 DUSP5 DUSP6 DYM DYNLRB2 DYNLT1 DYRK1B DYRK2 DYRK4 E2F1 E2F7 E2F8 EAF2 EBAG9 EBF4 ECHDC3 ECT2L EDN1 EDNRA EEF1A2 EEIG2 EFCAB11 EFCAB14 EFL1 EFNA1 EFNB2 EFNB3 EGFR EGR1 EGR3 EI24 EIF4A2 EIF4B EIF4EBP1 EIF4ENIF1 EIF5AL1 ELAVL1 ELMO3 ELOA ELOVL2 EMID1 EML3 EML5 EMP1 EMX1 ENC1 ENO3 ENPP1 ENTPD2 ENTPD8 ENTREP1 EP300 EPAS1 EPB41L4A EPDR1 EPHA2 EPHA4 EPHA7 EPHB2 EPHB3 EPHB6 EPHX1 EPHX2 EPPK1 EPS15 EPS8 EPS8L2 ERBB2 ERBB3 ERBB4 ERCC4 ERCC6L ERG28 ERI1 ERI3 ERMAP ERO1A ERP27 ERRFI1 ERV3-1 ESCO2 ESR1 ESRP1 ESRRG ETHE1 ETV5 EVA1B EXD3 EXO1 EXOC2 EXOC3L4 EXT2 EZH2 F2RL1 FAAH2 FABP6 FADS2 FAM110B FAM149A FAM161B FAM219B FAM227B FAM228B FAM86B2 FAM91A1 FANCA FANCB FANCD2 FAR1 FAR2 FAS FASN FAT1 FBP2 FBXO32 FBXW7 FCGR2B FCMR FDFT1 FEN1 FGB FGD5 FGF13 FGFR1 FGFR2 FGFR3 FGFR4 FGG FHIP2B FHIT FHL2 FHOD1 FHOD3 FILIP1L FIRRM FKBP2 FLG FLII FLNA FLT1 FLT3LG FLT4 FLVCR1 FMNL2 FMO5 FN1 FNBP1L FNDC3B FNTA FOCAD FOLR1 FOS FOXA1 FOXM1 FOXN1 FOXN2 FOXO1 FOXO3 FOXO4 FRAS1 FRAT1 FRMPD2 FRY FSTL5 FTH1 FTL FXYD4 FXYD6 FZD4 FZD7 FZD8 G3BP2 GABARAPL1 GABARAPL2 GABBR1 GABRP GAGE2A GAL GAL3ST1 GALE GALNT14 GALNT5 GALNT6 GANC GAREM2 GARNL3 GAS2L1 GAS6 GASK1B GATA3 GATA4 GBA1 GBP2 GBP3 GBX2 GDPD5 GFRA1 GFRA3 GHR GINS1 GINS2 GINS3 GJA1 GJB7 GLI3 GLRX GMPR GNAI1 GNAS GNB4 GPAA1 GPER1 GPI GPR107 GPR137 GPR157 GPR179 GPR32 GPR78 GPRIN2 GPS2 GPT2 GPX3 GRAMD2B GRB14 GREB1 GRHL2 GRIA2 GRIN1 GSTK1 GTF2E2 GTF2IRD2 GTF2IRD2B GYG2 H2AC11 H2AC13 H2AC17 H2AC6 H2AC8 H2AJ H2AX H2AZ1 H2BC21 H2BC4 H2BC8 H3C10 H3C2 H3C4 H3C6 H4C8 HADHA HAS3 HASPIN HAUS7 HBA1 HBA2 HBP1 HCFC1R1 HCK HDAC2 HDAC5 HECW2 HELLS HERC5 HERC6 HES6 HEY2 HGFAC HHAT HIF1A HLA-A HLA-DPB1 HLA-DRA HLA-DRB1 HLA-F HMG20A HMGCLL1 HMGCS2 HMGN3 HMMR HOMER3 HOXA1 HOXA13 HOXA4 HOXA5 HOXB3 HOXC11 HOXC4 HPDL HPGD HPS1 HPSE2 HRAS HRNR HS6ST2 HSD17B10 HSD17B11 HSD17B12 HSD17B4 HSF4 HSP90AA1 HSPA12A HSPB1 HSPB8 HSPH1 HTRA1 IBSP ICAM3 ID1 ID2 ID3 ID4 IDE IFFO2 IFI27 IFI35 IFI44 IFI6 IFIT1 IFITM1 IFITM2 IFITM3 IFNGR1 IFT140 IFT27 IGF1R IGF2 IGF2R IGFALS IGFBP2 IGFBP4 IGFBP5 IGFBP6 IGSF5 IKBKB IL10RA IL11RA IL13RA1 IL15RA IL16 IL17D IL17RE IL1A IL1R1 IL1RAP IL22 IL2RG IL6 IL6ST ILF2 IMPDH1 ING1 ING3 ING4 INHBB INO80C INPP5J INS-IGF2 INTS1 IPO11 IQCN IQUB IRAK4 IRF1 IRF2 IRF2BP2 IRF3 IRF9 IRS1 IRS4 IRX3 ISG15 ISG20 ISL2 ITCH ITGA5 ITGAE ITGB3BP ITPK1 ITPR1 ITPRID1 ITPRIP IVL JAG1 JAG2 JAK2 JAKMIP2 JPH2 JRK JUN JUNB JUP KALRN KANK1 KAT5 KAT7 KATNAL2 KATNIP KBTBD8 KCNE4 KCNG3 KCNH2 KCNJ11 KCNJ13 KCNJ8 KCNK5 KCNN3 KCTD12 KCTD3 KDM3A KDM6A KHDRBS3 KIF13A KIT KITLG KLF12 KLF13 KLF7 KLF8 KLHDC1 KLHDC8B KLHL24 KLHL4 KLK10 KLK12 KLK13 KMT2A KMT2C KMT2D KNDC1 KNL1 KPNA6 KRAS KRT13 KRT18 KRT8 LAMA1 LAMA5 LAMB1 LAMB3 LAMTOR5 LANCL1 LARS2 LBR LDHA LDLR LEPR LEPROTL1 LGALS1 LGALS3BP LGI1 LHX1 LHX9 LIFR LIN52 LIPF LONRF3 LOXL2 LOXL3 LRFN5 LRIG2 LRP1B LRP2 LRP5 LRP6 LRP8 LRRC37A3 LRRC4 LRRC56 LRRC66 LXN LY6G6C LYAR LYPD1 LYPD6B LYPLA1 LYRM9 MAD1L1 MAD2L1 MAFB MAGED2 MAML2 MAMLD1 MANBA MAOA MAP2 MAP2K2 MAP2K4 MAP3K1 MAP3K13 MAP3K5 MAP6 MAP7D2 MAPK10 MAPK15 MAPK3 MAPK8 MARVELD2 MAZ MB MBD6 MBOAT7 MBP MCCC1 MCEE MCM10 MCM2 MCM3 MCM4 MCM6 MCM7 MCM8 MCUB MDGA1 MDGA2 MDK MDM2 ME1 MED1 MED23 MED29 MEF2A MEF2C MEGF9 MEN1 MET METTL25 METTL27 MFAP4 MFSD1 MGP MID1 MINAR1 MITF MLF1 MLH1 MLKL MLXIP MMAB MMD MMEL1 MMP13 MMP16 MMP28 MMS19 MMS22L MNS1 MOCOS MORN3 MPDU1 MPHOSPH10 MPIG6B MRPL18 MRPL27 MRPL55 MRPS14 MRPS17 MSH2 MSH6 MSRB1 MST1 MST1R MSX1 MSX2 MT1F MT2A MTA2 MTFP1 MTHFD1 MTHFD2 MTM1 MUC1 MUC20 MVK MVP MX1 MYB MYBBP1A MYBL2 MYC MYEOV MYH10 MYL12A MYL12B MYLK4 MYO15B MYO16 MYO1F MYO1H MYO6 MYOF MYOZ1 MYRIP N4BP2L1 N4BP3 NAA38 NAA50 NAALADL2 NADK NAMPT NARF NAT10 NAV2 NCALD NCAM2 NCAPD3 NCMAP NCOA1 NCOA2 NCOA3 NCOA4 NCOA6 NCOA7 NCOR1 NCOR2 NCR3LG1 NDC1 NDST4 NDUFB2 NDUFC2 NDUFS4 NECTIN3 NEDD1 NEK2 NELL1 NELL2 NENF NEO1 NES NEURL1 NEURL4 NF1 NF2 NFATC2 NFATC4 NFE2L2 NFKB1 NFKB2 NFXL1 NFYA NHERF2 NKD1 NKPD1 NMB NME1 NME2 NMI NMNAT2 NMT1 NMU NNAT NOL8 NOL9 NOS2 NOTCH1 NOTCH2 NOTCH2NLA NOTCH3 NOTCH4 NOXA1 NPAS1 NPC2 NPHP4 NPM1 NPR3 NPY1R NQO1 NR2F1 NR2F2 NR2F6 NRAS NREP NRG3 NRIP1 NTRK2 NTRK3 NTSR1 NUP210 NUTF2 NXNL2 NYNRIN OAZ1 OBSCN OCEL1 ODC1 OGT OLFML3 ONECUT2 OR2D2 OR6A2 ORC1 ORC3 ORMDL3 OSBPL1A OSBPL7 OSMR OSR2 OST4 OTULINL P2RX2 P2RY2 P2RY6 P4HA2 P4HTM PABPC4L PACSIN3 PADI1 PADI2 PAK1 PALB2 PALD1 PALMD PANX2 PAQR4 PAQR6 PARP3 PARP4 PARP8 PAX2 PBRM1 PBX1 PBXIP1 PCDH10 PCDH19 PCDH9 PCDHA6 PCDHB15 PCDHB2 PCDHB7 PCDHGB7 PCGF1 PCOLCE2 PCP2 PCP4 PCSK4 PDAP1 PDCD11 PDCD4 PDE1A PDE4D PDE8A PDGFA PDGFRA PDIA6 PDK1 PDZD11 PDZK1 PEG10 PELP1 PET100 PEX11B PFKFB3 PFKFB4 PFKP PFN1 PFN2 PGM1 PGM5 PGR PHB2 PHF5A PHF6 PHGDH PHKA1 PHLPP2 PIEZO1 PIGY PIK3AP1 PIK3C3 PIK3CA PIK3IP1 PIK3R1 PIN1 PITPNM1 PITX1 PIWIL4 PKHD1L1 PKIA PKIB PKIG PKM PLA1A PLA2G4C PLA2G4D PLA2G6 PLAC1 PLAC8 PLAGL1 PLCE1 PLCH1 PLCH2 PLCXD3 PLEKHA1 PLEKHA6 PLEKHB1 PLEKHG4B PLEKHS1 PLGRKT PLIN5 PLLP PLOD2 PLOD3 PLXDC2 PLXNC1 PLXND1 PMEL PMP22 PMS2 PNKD PNMT PNPLA7 PNRC1 POC5 POLA1 POLA2 POLD1 POLD3 POLE3 POLG2 POLQ POLR1A POLR1E POLR1G POLR3GL POLR3K POMT2 POU2F3 PPARG PPARGC1A PPARGC1B PPFIA1 PPIA PPIL3 PPIP5K2 PPL PPM1A PPM1H PPM1J PPM1K PPM1L PPM1M PPM1N PPP1R3G PPP2R2A PPP4R1 PPT2 PRADC1 PRCP PRDM1 PRDM2 PRDX5 PREX2 PRICKLE2 PRICKLE4 PRIMA1 PRKAA2 PRKACA PRKACB PRKAR1A PRKAR2A PRKAR2B PRKCA PRKCD PRKD1 PRKDC PRKG1 PRKRIP1 PRLR PRMT1 PROCR PRODH PROM2 PROS1 PRR15L PRRT2 PSAT1 PSCA PSD4 PSEN1 PSMB7 PSPC1 PTCRA PTEN PTGER2 PTGER3 PTGES PTGES3 PTGFR PTK6 PTMA PTP4A1 PTP4A2 PTPN21 PTPN22 PTPN3 PTPRD PTPRK PTPRN2 PTPRT PYGL PYGO1 PYROXD2 QKI RAB13 RAB1A RAB31 RAB39B RAB42 RACK1 RAD50 RAD51 RAD54L RAI14 RALGPS2 RAMP1 RAMP3 RASD1 RASL10B RB1 RBBP4 RBBP8 RBM14 RBM24 RBM39 RBM5 RBM8A RBP1 RC3H1 RCOR1 RCOR2 RDX RECQL4 REEP6 RELT REPS2 RERG RET RFC1 RFC3 RFC5 RFLNB RGMA RGS16 RGS9 RHBG RHCG RHOA RHOBTB3 RIBC1 RIGI RIMBP2 RIMS4 RIOK3 RIPK4 RIPOR2 RLIM RLN1 RLN2 RNASE4 RNF123 RNF181 RNF185 RNF213 RNF224 RNF43 RO60 ROBO1 ROM1 RORC RPA3 RPGR RPL10A RPL19 RPL26 RPL29 RPL31 RPL39L RPL7A RPS15 RPS15A RPS18 RPS20 RPS29 RPS6KA5 RPS9 RRAGB RRP12 RSBN1 RSPH1 RTN4RL1 RUNX1 RWDD2A RXRA S100A10 S100A11 S100A13 S100A14 S100A16 S100A4 S100A6 S100A8 S100P S1PR3 SACK1B SACK1E SASS6 SAT1 SAT2 SATB1 SCARB1 SCGB2A2 SCNN1G SCO1 SCRIB SCRN2 SDC2 SDHAF2 SDR42E1 SEC14L2 SEC14L5 SEC61A2 SELENBP1 SELENON SELENOP SELL SEMA3C SEMA3D SEMA3F SEMA5A SEMA5B SEMA6D SEPHS2 SEPTIN9 SERPINA1 SERPINA3 SERPINA5 SERPINE2 SESN1 SETBP1 SETD2 SF3A1 SF3B1 SF3B2 SFTPD SFXN2 SGCG SGK1 SGK3 SGPP1 SGSM1 SGSM2 SH2B2 SH3BP1 SH3BP5L SH3D19 SH3GLB2 SH3RF1 SH3TC2 SHARPIN SHC2 SHCBP1 SHH SHROOM1 SIK1 SIK3 SIRPA SIRT3 SIVA1 SKA1 SKIL SKP2 SLC11A1 SLC11A2 SLC12A4 SLC12A8 SLC13A1 SLC13A3 SLC16A1 SLC16A10 SLC19A1 SLC1A2 SLC22A15 SLC24A3 SLC25A14 SLC25A19 SLC25A23 SLC27A6 SLC28A1 SLC29A1 SLC29A2 SLC2A10 SLC2A12 SLC30A9 SLC32A1 SLC34A3 SLC35F5 SLC36A4 SLC39A10 SLC39A6 SLC39A8 SLC41A1 SLC44A5 SLC4A10 SLC4A8 SLC5A3 SLC5A5 SLC61A1 SLC6A14 SLC6A6 SLC6A8 SLC7A11 SLC7A5 SLC7A8 SLC8A1 SLC9A1 SLC9A3 SLCO4A1 SLCO4C1 SLIT1 SLIT2 SLITRK1 SLTM SLURP1 SMAD3 SMAD4 SMARCA4 SMARCD1 SMC4 SMIM14 SMIM29 SMIM5 SMOX SMPD3 SMURF2 SMYD3 SNAPIN SNCG SND1 SNED1 SNRNP25 SNTA1 SNTB2 SNTN SNURF SNW1 SNX1 SNX13 SOCS2 SOCS3 SOCS6 SOCS7 SOD1 SORBS3 SOX13 SOX3 SOX6 SOX8 SOX9 SP1 SPAG17 SPC24 SPCS1 SPDEF SPEN SPG11 SPIN2B SPINK1 SPINK4 SPMIP5 SPOCK1 SPTBN4 SPTLC3 SRA1 SREBF1 SRGAP3 SRSF5 SSBP2 SSNA1 ST3GAL1 STAB1 STAG2 STARD10 STAT1 STK11 STK4 STON1 STRA6 STRIP1 SULT1A1 SUMO3 SUPT4H1 SUPT6H SVOPL SWT1 SYBU SYDE1 SYNDIG1 SYNE1 SYT15 SYVN1 TADA3 TAGLN TATDN1 TBC1D12 TBC1D20 TBC1D9 TBL1XR1 TBX3 TCAF1 TCF3 TCIRG1 TCN1 TCOF1 TCP11 TCTN3 TDG TDRD5 TECR TEK TENM3 TENT5B TERF2 TERT TET2 TEX14 TEX15 TEX44 TFEB TFF1 TFF3 TFPI2 TGDS TGFA TGFB1 TGFB1I1 TGFB2 TGFBI TGFBR2 TGFBR3 TGS1 TH THBS1 THBS3 THNSL2 THRSP THSD4 THSD7B TIMM10 TIMM10B TIMP2 TIMP4 TK1 TLCD4 TLE1 TLE2 TLE3 TM2D1 TM4SF1 TM7SF2 TMC4 TMCC3 TMED7 TMEM106C TMEM128 TMEM139 TMEM140 TMEM141 TMEM14A TMEM14B TMEM175 TMEM182 TMEM184A TMEM205 TMEM219 TMEM258 TMEM26 TMEM63C TMEM86A TMPO TMPRSS13 TMPRSS7 TMT1A TNF TNFAIP2 TNFAIP8 TNFRSF10A TNFRSF10B TNFRSF11B TNFRSF12A TNFRSF18 TNFRSF19 TNFRSF1A TNFRSF21 TNFRSF25 TNFSF10 TNFSF13 TNPO1 TNRC6A TNS3 TOB1 TOB2 TOPBP1 TP53 TPBG TPD52L2 TPK1 TPPP3 TPRKB TPT1 TRAF1 TRAF4 TRAF5 TRIB3 TRIM16 TRIM24 TRIM31 TRIM46 TRIM47 TRIP13 TRPC6 TSC22D2 TSKU TSPAN1 TSPAN12 TSPAN3 TSPAN31 TSPAN6 TSPAN8 TSPAN9 TSTD1 TTC21A TTC21B TTC9C TTF1 TTK TTLL3 TTLL9 TUBA4A TUBB TUBB4A TUBB6 TULP3 TUSC3 TWIST1 TXLNB TXNIP TXNRD1 TXNRD2 TYW3 UBA52 UBA7 UBASH3B UBE2L3 UBE2N UBE3A UBE4A UGCG UGT1A1 UGT2B15 UPK1A UPK2 UPK3BL1 UPP1 UQCRB USF2 USH2A USP1 USP12 USP19 USP47 USP9X UST VAMP8 VAV3 VCF1 VEGFA VEGFC VEPH1 VGLL1 VIM VIPR2 VMA12 VPS16 VRK3 VSIG2 WASHC2C WDR45 WDR74 WDR75 WDR76 WDR93 WNT11 WNT4 WNT5A WNT6 WWTR1 XBP1 XG XPA XRCC1 XRCC2 XRN1 YAP1 YIPF4 YPEL1 YPEL2 YPEL3 ZBTB2 ZBTB7B ZCCHC10 ZCCHC24 ZDHHC11 ZDHHC12 ZFP36L1 ZG16B ZIC5 ZMAT1 ZMYM3 ZMYM4 ZMYND10 ZMYND12 ZNF133 ZNF14 ZNF143 ZNF175 ZNF212 ZNF217 ZNF28 ZNF331 ZNF33A ZNF345 ZNF354A ZNF362 ZNF396 ZNF423 ZNF43 ZNF462 ZNF488 ZNF596 ZNF607 ZNF652 ZNF688 ZNF695 ZNF732 ZNF804B ZNF90 ZNRD2 ZSCAN25

Column: 10142_2025_1658_MOESM4_ESM.pdf-7-ENSG00000167996
Genes (9): HNRNPA0 HNRNPC ID2 NDUFA2 POP7 RPL11 RPL13 RPL13A RPL29

Column: 10142_2025_1658_MOESM4_ESM.pdf-7-FTH1
Genes (10): HNRNPA0 HNRNPC ID2 MT-CYB NDUFA2 POP7 RPL11 RPL13 RPL13A RPL29

Column: 10142_2025_1658_MOESM4_ESM.pdf-8-ENSG00000162244; 10142_2025_1658_MOESM4_ESM.pdf-8-RPL29
Genes (5): RPL29 RPL31 RPL36 RPL41 RPS18

Column: 10142_2025_1658_MOESM4_ESM.pdf-12-ENSEMBLE_ID; 10142_2025_1658_MOESM4_ESM.pdf-12-GENE
Genes (27): AFAP1L2 AK7 AMIGO2 ATP6V1C2 BST2 CACNG4 CPNE7 ENPP1 EVL FCMR FGFR4 FKBP10 FLT4 GALNT14 GGT6 HOXC10 HOXC4 ITM2C LGALS3 NCMAP NECAB1 PCDH10 PON2 SCIN SLC24A3 VIM WDR72

Column: 10142_2025_1658_MOESM4_ESM.pdf-13-ENSG00000163913; 10142_2025_1658_MOESM4_ESM.pdf-13-IFT122
Genes (8): APBB2 ARRDC3 CA2 FUZ NR2F2 PAK1 TIGD7 TMEM150C

Column: 10142_2025_1658_MOESM4_ESM.pdf-14-Unnamed_0
Genes (5): AGR2 ANXA2 APPBP2 ATG5 ATP5PB

Column: 10142_2025_1658_MOESM4_ESM.pdf-14-GENE
Genes (8): ACTB AGR2 ANXA2 APPBP2 ATG5 ATP5MG ATP5PB B2M

Column: 10142_2025_1658_MOESM4_ESM.pdf-15-Unnamed_0
Genes (7): BRK1 CFL1 COX4I1 COX6A1 COX6C CUX1 DBI

Column: 10142_2025_1658_MOESM4_ESM.pdf-15-Unnamed_1
Genes (6): BRK1 CFL1 COX6A1 COX6C CUX1 DBI

Column: 10142_2025_1658_MOESM4_ESM.pdf-16-Unnamed_1
Genes (5): DDX41 DNAJB1 DTYMK ECHS1 EEF1A1

Column: 10142_2025_1658_MOESM4_ESM.pdf-18-Unnamed_0
Genes (6): FXYD3 HIGD2A HLA-C KRT18 KRTCAP3 MT2A

Column: 10142_2025_1658_MOESM4_ESM.pdf-19-E_NSG00000173171
Genes (10): NRAS NRBP1 P4HB PDIA3 PDIA6 POP7 PPP4C PRELID3B PRSS23 RACK1

Column: 10142_2025_1658_MOESM4_ESM.pdf-19-MTX1
Genes (12): MYL12B NRAS NRBP1 P4HB PDIA3 PDIA6 POP7 PPP4C PRELID3B PRSS23 RACK1 RAE1

Column: 10142_2025_1658_MOESM4_ESM.pdf-20-Unnamed_0
Genes (7): LYSET RHOB ROMO1 SEC61G SLC25A3 SSR3 TMSB10

Column: 10142_2025_1658_MOESM4_ESM.pdf-23-GENE
Genes (7): ACTB EEF1A2 ITPK1 KRT18 NRAS TPT1 XBP1
